Paper: PMC7901537
Gene lists read by software from the paper's tables and supplementary files (Rummagene). Names were converted to human gene symbols, whatever the organism studied; row order is not kept.

Column: Table_3.docx-0-Gene
Caption: The panel of Genetron-health 17 genes ( **Supplementary File 1**)  Click here for additional data file
Genes (17): AKT1, ASXL2, CREBBP, ERBB2, ERBB3, ERCC2, FBXW7, FGFR3, HRAS, KDM6A, KRAS, PIK3CA, RHOA, SF3B1, TERT, TP53, U2AF1
